Paper: PMC8375563
Source: Rummagene, which extracts columns of genes from supplementary tables. Genes are given as human symbols even where the study used another organism, and not in the table's order.

Column: v1.xml-Table_2-Molecules_Exp
Genes (20): CHERP CSN2 CYP4F22 DCN DYNC1I1 EBNA1BP2 FABP4 GABRB2 HEATR3 KLHL8 MAP3K20 MKX MLLT10 OCM2 PPFIBP1 RAB3IP RGN SMUG1 TUBD1 WNK4
